Gene lists read by software from the paper's tables and supplementary files (Rummagene). Names were converted to human gene symbols, whatever the organism studied; row order is not kept.

Genes (5): CD274 CD68 CD8A FOXP3 MSR1
Column: v1.xml-Table_2-Antibodies

Paper: PMC13801888
